Paper: PMC3046482
Gene lists read by software from the paper's tables and supplementary files (Rummagene). Names were converted to human gene symbols, whatever the organism studied; row order is not kept.

Column: gb-2010-11-12-r122.nxml--Genes_on_BACs_or_fosmids
Caption: test X-borne loci and the autosomal control GBA (Figure 5). For a total of **2**  Quantitative analysis of female fibroblast RNA-FISH dataGenes on BACs or fosmidsG6PD, IKBKGTMLHERPL10XMECP2X, IRAK1, TMEM187HCFC1XARPSMD10STAG2HPRT, PHF6XUPF3BPGK1ATRXRBMXUBA1, RBM10TBC1D25, GATA1GATA1, WDR13GLA, GLRA4KDM5CHUWE1XAKAP4AMOTLRCH2WDR44
Genes (15): AR, PGK1, F9, AMOT, RBMX, LRCH2, ATRX, PLP1, TMLHE, STAG2, PSMD10, KDM5C, UPF3B, WDR44, AKAP4

Column: gb-2010-11-12-r122.nxml--Unnamed_0
Genes (13): PSMD10, RBMX, AR, KDM5C, AKAP4, WDR44, PGK1, ATRX, TMLHE, UPF3B, LRCH2, AMOT, STAG2
